Paper: PMC11510005
Source: Rummagene, which extracts columns of genes from supplementary tables. Genes are given as human symbols even where the study used another organism, and not in the table's order.

Column: nutrients-16-03483.nxml-Table_1-Gene
Genes (11): CXCL10 GAPDH SOD1 IL1B PTGS2 CXCL8 IL6 TNF NFKB1 CCL2 GPX1
